Gene lists read by software from the paper's tables and supplementary files (Rummagene). Names were converted to human gene symbols, whatever the organism studied; row order is not kept.

Genes (159): ABCF1 ACO1 ADAR AGGF1 AKAP1 AKAP8 AKAP8L APOBEC3C AQR ASCC1 ATP5F1C AUH BOP1 CALR CCAR2 CCDC124 CELF1 CIRBP CKAP4 CNOT7 DAZAP1 DDX19B DDX21 DDX24 DDX28 DDX3X DDX47 DDX5 DDX51 DDX6 DKC1 DROSHA EEF2 EFTUD2 EIF2S1 EIF3A EIF3D EIF3G EIF4A3 EIF4B EIF4G1 ETF1 EWSR1 EXOSC9 FASTKD1 FASTKD2 FASTKD4 FIP1L1 FUBP3 FUS FXR1 FXR2 G3BP1 G3BP2 GEMIN5 GPKOW GTF2F1 HDGF HLTF HNRNPA2B1 HNRNPC HNRNPF HNRNPK HNRNPL HSPD1 IGF2BP1 IGF2BP2 IGF2BP3 ILF2 ILF3 KHSRP KIF1C KRR1 LARP4 MAGOH MAK16 MATR3 MBNL1 MSI2 NAA15 NCBP2 NELFE NKRF NOL12 NONO NSUN2 NUP35 PABPC1 PABPC4 PABPN1 PCBP1 PCBP2 PES1 PNPT1 PPIG PRPF6 PRPF8 PTBP1 PUF60 PUM2 PUS1 QKI RAVER1 RBM15 RBM22 RBM25 RBM34 RBM47 RECQL RO60 RPS19 RPS3A RRP9 SAFB2 SART3 SF1 SF3A3 SF3B1 SF3B4 SLBP SLTM SMNDC1 SND1 SNRNP200 SRFBP1 SRSF1 SRSF4 SRSF5 SRSF7 SRSF9 SSB SSRP1 STAU1 STIP1 SUCLG1 SUGP2 SUPT6H SUPV3L1 TAF15 TARDBP TIA1 TIAL1 TRA2A TRIM56 TUFM U2AF1 U2AF2 UBE2L3 UCHL5 UPF1 UTP18 UTP3 WDR3 XPO5 XRCC5 XRCC6 ZC3H8 ZNF622 ZRANB2
Column: 42003_2018_271_MOESM2_ESM.xlsx-Figure_1a-Unnamed_1; 42003_2018_271_MOESM2_ESM.xlsx-Figure_1a-Unnamed_2
Caption: RNA-Seq and eCLIP-Seq datasets in HepG2 and K562 cells with release dates between October 20**1**  Supplementary Data 1

Genes (135): ABCF1 ACO1 ADAR AKAP1 AKAP8 AKAP8L ASCC1 ATP5F1C AUH BOP1 CALR CIRBP CKAP4 CNOT7 CPSF6 DAZAP1 DDX19B DDX21 DDX24 DDX3X DDX47 DDX5 DDX59 DDX6 DKC1 DNAJC21 EEF2 EIF2S1 EIF3D EIF4A3 EIF4B EIF4G1 ETF1 EWSR1 FAM120A FASTKD2 FASTKD4 FIP1L1 FTO FUBP3 FUS FXR1 G3BP1 G3BP2 GPKOW GTF2F1 HDGF HLTF HNRNPA1 HNRNPA2B1 HNRNPC HNRNPF HNRNPK HNRNPL HNRNPLL HNRNPU HSPD1 IGF2BP1 IGF2BP2 IGF2BP3 ILF2 ILF3 KHSRP KIF1C KRR1 MAGOH MATR3 METAP2 MSI2 MTPAP NAA15 NCBP2 NELFE NKRF NOL12 NSUN2 NUP35 PABPC1 PABPC4 PCBP1 PCBP2 PES1 PPIG PRPF6 PTBP1 PUF60 PUM2 PUS1 QKI RAVER1 RBM15 RBM22 RBM25 RBM34 RBM47 RCC2 RECQL RPS19 RPS3A SAFB2 SF3A3 SF3B1 SF3B4 SLBP SLTM SMNDC1 SND1 SNRNP70 SRFBP1 SRSF1 SRSF3 SRSF5 SRSF7 SRSF9 SSB SSRP1 STAU1 SUCLG1 SUGP2 TAF15 TARDBP TIA1 TIAL1 TRA2A TRIM56 TUFM U2AF1 U2AF2 UBE2L3 UPF1 UTP3 XPO5 XRCC5 XRCC6 ZNF622
Column: 42003_2018_271_MOESM2_ESM.xlsx-Figure_1b_HepG2-Spearman_correlation_between_editing_direction_values
Caption: RNA-Seq and eCLIP-Seq datasets in HepG2 and K562 cells with release dates between October 20**1**  Supplementary Data 1

Genes (181): AARS1 AATF ADAR AGGF1 AKAP1 AKAP8 AKAP8L APOBEC3C AQR ASCC1 ATP5F1C AUH BCCIP BCLAF1 BOP1 BUD13 CCAR2 CCDC124 CELF1 CIRBP CNOT7 CPEB4 CPSF6 CPSF7 CSTF2T DAZAP1 DDX19B DDX21 DDX24 DDX28 DDX3X DDX47 DDX51 DDX52 DDX6 DHX30 DKC1 DROSHA EEF2 EFTUD2 EIF2S1 EIF3A EIF3D EIF3G EIF4A3 EIF4B EIF4G2 EWSR1 EXOSC9 FAM120A FASTKD2 FASTKD4 FKBP4 FMR1 FTO FUBP3 FUS FXR1 FXR2 G3BP1 G3BP2 GEMIN5 GPKOW GRSF1 GTF2F1 HLTF HNRNPA0 HNRNPA1 HNRNPA2B1 HNRNPC HNRNPF HNRNPK HNRNPL HNRNPU HSPD1 IGF2BP1 IGF2BP2 IGF2BP3 ILF2 ILF3 KHDRBS1 KHSRP KIF1C KRR1 LARP4 LARP7 MAGOH MAK16 MATR3 MBNL1 METAP2 MSI2 MTPAP NAA15 NCBP2 NELFE NFX1 NOL12 NONO NPM1 NSUN2 NUFIP2 PA2G4 PABPC4 PABPN1 PCBP1 PCBP2 PES1 PKM PNPT1 PRPF6 PRPF8 PTBP1 PUF60 PUM1 PUM2 PUS1 QKI RAVER1 RBM15 RBM17 RBM22 RBM25 RBM34 RBM39 RECQL RO60 RPS10 RPS19 RRP9 RTF1 SAFB2 SART3 SERBP1 SF1 SF3A3 SF3B1 SF3B4 SFPQ SLBP SMNDC1 SNRNP200 SRP68 SRPK2 SRSF1 SRSF4 SRSF5 SRSF7 SRSF9 SSB STAU1 STIP1 SUB1 SUCLG1 SUGP2 SUPT6H SUPV3L1 TAF15 TARDBP TFIP11 TIA1 TRA2A TRIM56 TRIP6 TUFM U2AF1 U2AF2 UBE2L3 UCHL5 UPF1 UPF2 UTP18 WDR3 WDR43 WRN XPO5 XRCC5 XRCC6 XRN2 ZC3H8 ZRANB2
Column: 42003_2018_271_MOESM2_ESM.xlsx-Figure_1b_K562-Spearman_correlation_between_editing_direction_values
Caption: RNA-Seq and eCLIP-Seq datasets in HepG2 and K562 cells with release dates between October 20**1**  Supplementary Data 1

Genes (240): AARS1 AATF ABCF1 ACO1 ADAR AGGF1 AGO1 AKAP1 AKAP8 AKAP8L APOBEC3C ASCC1 ATP5F1C BCCIP BCLAF1 BOP1 BUD13 CCAR1 CCAR2 CCDC124 CEBPZ CELF1 CIRBP CKAP4 CNOT7 CPEB4 CPSF6 CPSF7 CSTF2 CSTF2T DAZAP1 DDX1 DDX19B DDX21 DDX24 DDX27 DDX28 DDX3X DDX47 DDX51 DDX52 DDX55 DDX59 DDX6 DHX30 DKC1 DNAJC2 DNAJC21 DROSHA EEF2 EFTUD2 EIF2S1 EIF2S2 EIF3A EIF3D EIF3G EIF4A3 EIF4B EIF4G1 EIF4G2 ESF1 EWSR1 EXOSC9 FAM120A FASTKD1 FASTKD2 FASTKD4 FIP1L1 FKBP4 FMR1 FTO FUBP3 FUS FXR1 FXR2 G3BP1 G3BP2 GEMIN5 GLRX3 GPKOW GRSF1 GRWD1 GTF2F1 HDGF HLTF HNRNPA0 HNRNPA1 HNRNPA2B1 HNRNPAB HNRNPC HNRNPD HNRNPF HNRNPK HNRNPL HNRNPLL HNRNPM HNRNPU HNRNPUL1 HSPD1 IGF2BP1 IGF2BP2 IGF2BP3 ILF2 ILF3 KHDRBS1 KHSRP KIF1C KRR1 LARP4 LARP7 LIN28B LSM11 MAGOH MAK16 MARK2 MATR3 MBNL1 METAP2 MSI2 MTPAP NAA15 NCBP2 NELFE NFX1 NIP7 NKRF NOL12 NONO NPM1 NSUN2 NUFIP2 NUSAP1 PA2G4 PABPC1 PABPC4 PABPN1 PARN PCBP1 PCBP2 PES1 PHF6 PKM PNPT1 PPIG PPIL4 PPP1R8 PRPF6 PRPF8 PSIP1 PTBP1 PUF60 PUM1 PUM2 PUS1 QKI RACK1 RAVER1 RBFOX2 RBM15 RBM17 RBM22 RBM25 RBM27 RBM34 RBM39 RBM47 RCC2 RECQL RO60 RPL23A RPLP0 RPS10 RPS19 RPS2 RPS3 RPS3A RPS5 RRP9 RTF1 SAFB2 SART3 SBDS SERBP1 SF1 SF3A3 SF3B1 SF3B4 SFPQ SLBP SLTM SMN1 SMNDC1 SND1 SNRNP200 SNRNP70 SRFBP1 SRP68 SRPK2 SRSF1 SRSF3 SRSF4 SRSF5 SRSF7 SRSF9 SSB SSRP1 STAU1 STIP1 SUB1 SUCLG1 SUGP2 SUPT6H SUPV3L1 TAF15 TARDBP TFIP11 TIA1 TIAL1 TRA2A TRIM56 TRIP6 TUFM U2AF1 U2AF2 UBE2L3 UCHL5 UPF1 UPF2 UTP18 UTP3 WDR3 WDR43 XPO5 XRCC5 XRCC6 XRN2 YBX3 YTHDC2 ZNF622 ZRANB2
Column: 42003_2018_271_MOESM2_ESM.xlsx-Figure_1c-Unnamed_1
Caption: RNA-Seq and eCLIP-Seq datasets in HepG2 and K562 cells with release dates between October 20**1**  Supplementary Data 1

Genes (248): AARS1 AATF ABCF1 ACO1 ADAR AGGF1 AGO1 AKAP1 AKAP8 AKAP8L APOBEC3C AQR ASCC1 ATP5F1C AUH BCCIP BCLAF1 BOP1 BUD13 CALR CCAR1 CCAR2 CCDC124 CEBPZ CELF1 CIRBP CKAP4 CNOT7 CPEB4 CPSF6 CPSF7 CSTF2 CSTF2T DAZAP1 DDX1 DDX19B DDX21 DDX24 DDX27 DDX28 DDX3X DDX47 DDX5 DDX51 DDX52 DDX55 DDX59 DDX6 DHX30 DKC1 DNAJC2 DNAJC21 DROSHA EEF2 EFTUD2 EIF2S1 EIF2S2 EIF3A EIF3D EIF3G EIF4A3 EIF4B EIF4G1 EIF4G2 ESF1 ETF1 EWSR1 EXOSC9 FAM120A FASTKD1 FASTKD2 FASTKD4 FIP1L1 FKBP4 FMR1 FTO FUBP3 FUS FXR1 FXR2 G3BP1 G3BP2 GEMIN5 GLRX3 GPKOW GRSF1 GRWD1 GTF2F1 HDGF HLTF HNRNPA0 HNRNPA1 HNRNPA2B1 HNRNPAB HNRNPC HNRNPD HNRNPF HNRNPK HNRNPL HNRNPLL HNRNPM HNRNPU HNRNPUL1 HSPD1 IGF2BP1 IGF2BP2 IGF2BP3 ILF2 ILF3 KHDRBS1 KHSRP KIF1C KRR1 LARP4 LARP7 LIN28B LSM11 MAGOH MAK16 MARK2 MATR3 MBNL1 METAP2 MSI2 MTPAP NAA15 NCBP2 NELFE NFX1 NIP7 NKRF NOL12 NONO NPM1 NSUN2 NUFIP2 NUP35 NUSAP1 PA2G4 PABPC1 PABPC4 PABPN1 PARN PCBP1 PCBP2 PES1 PHF6 PKM PNPT1 PPIG PPIL4 PPP1R8 PRPF6 PRPF8 PSIP1 PTBP1 PUF60 PUM1 PUM2 PUS1 QKI RACK1 RAVER1 RBFOX2 RBM15 RBM17 RBM22 RBM25 RBM27 RBM34 RBM39 RBM47 RCC2 RECQL RO60 RPL23A RPLP0 RPS10 RPS19 RPS2 RPS3 RPS3A RPS5 RRP9 RTF1 SAFB2 SART3 SBDS SERBP1 SF1 SF3A3 SF3B1 SF3B4 SFPQ SLBP SLTM SMN1 SMNDC1 SND1 SNRNP200 SNRNP70 SRFBP1 SRP68 SRPK2 SRSF1 SRSF3 SRSF4 SRSF5 SRSF7 SRSF9 SSB SSRP1 STAU1 STIP1 SUB1 SUCLG1 SUGP2 SUPT6H SUPV3L1 TAF15 TARDBP TFIP11 TIA1 TIAL1 TRA2A TRIM56 TRIP6 TUFM U2AF1 U2AF2 UBE2L3 UCHL5 UPF1 UPF2 UTP18 UTP3 WDR3 WDR43 WRN XPO5 XRCC5 XRCC6 XRN2 YBX3 YTHDC2 ZC3H8 ZNF622 ZRANB2
Column: 42003_2018_271_MOESM2_ESM.xlsx-Figure_2a-Unnamed_1
Caption: RNA-Seq and eCLIP-Seq datasets in HepG2 and K562 cells with release dates between October 20**1**  Supplementary Data 1

Genes (127): AARS1 ADAR AGGF1 AKAP8L AUH BCCIP BOP1 BUD13 CDC40 CPSF6 CSTF2 CSTF2T DDX20 DDX24 DDX3X DDX42 DDX55 DDX59 DDX6 DGCR8 DHX30 DKC1 DROSHA EFTUD2 EIF3D EIF3H EIF4B EIF4G2 EWSR1 EXOSC5 FAM120A FASTKD2 FASTKD4 FKBP4 FMR1 FTO FUBP3 FXR1 FXR2 GEMIN5 GNL3 GPKOW GRSF1 GRWD1 GTF2F1 HLTF HNRNPA1 HNRNPC HNRNPK HNRNPL HNRNPM HNRNPU HNRNPUL1 IGF2BP1 IGF2BP2 IGF2BP3 ILF3 KHDRBS1 KHSRP LARP4 LARP7 LIN28B LSM11 MATR3 METAP2 MTPAP NCBP2 NFX1 NKRF NOL12 NONO NPM1 NSUN2 PCBP2 POLR2G PPIG PPIL4 PRPF8 PTBP1 PUM2 PUS1 QKI RBFOX2 RBM15 RBM22 RBM27 RBM5 RO60 RPL23A RPS11 RPS24 RPS3 RPS5 SAFB2 SBDS SERBP1 SF3A3 SF3B1 SF3B4 SFPQ SLBP SLTM SMNDC1 SND1 SRSF1 SRSF7 SRSF9 SUB1 SUGP2 SUPV3L1 TAF15 TARDBP TIA1 TNRC6A TRA2A U2AF1 U2AF2 UCHL5 UPF1 XPO5 XRCC6 XRN2 YBX3 YWHAG ZC3H11A ZNF622 ZRANB2
Column: 42003_2018_271_MOESM2_ESM.xlsx-Figure_4a-RBP
Caption: RNA-Seq and eCLIP-Seq datasets in HepG2 and K562 cells with release dates between October 20**1**  Supplementary Data 1

Genes (15): ADAR AUH DHX30 FASTKD4 HNRNPC ILF3 NSUN2 PUS1 RO60 RPS5 SBDS SLBP SLTM XPO5 XRCC6
Column: 42003_2018_271_MOESM2_ESM.xlsx-Figure_4b-RBP
Caption: RNA-Seq and eCLIP-Seq datasets in HepG2 and K562 cells with release dates between October 20**1**  Supplementary Data 1

Genes (298): ACOX1 ADAM19 ADAM8 ADGRG3 AHNAK AHR ALG2 AMPH ANAPC16 ANKS1B ANPEP AOAH AP5B1 APC2 APOBEC3A APOBEC3A_B APOBEC3C APOBEC3D APOL1 APOL6 ARAP1 ARF3 ARHGAP19 ARPC2 ARSD ASGR2 ASIC2 BCLAF3 BIN2 BTBD2 C1RL CAMK2G CAPZA2 CASP8 CBX6 CCDC88C CCDC97 CCR5 CD300A CD302 CD46 CD93 CDS2 CEACAM1 CENATAC CFLAR CHD2 CHMP3 CNN2 COL5A1 CPSF4 CRCP CSAD CSF3R CTDSP1 CTSB CTSS DCAF16 DCAF17 DDX17 DDX60 DEF6 DENND10 DENND3 DENND4A DPEP2 DUSP18 ECHDC2 EFCAB14 EHD1 EIF2AK2 ELF1 ELL EMP3 ERO1A ERV3-1 FAM120AOS FAM204A FAM234A FCF1 FCGR2B FCGR3B FCGRT FGL2 FKBP8 FLCN FMNL1 FPR1 GATC GATD1 GBP4 GCA GK GLIPR2 GMFG GMIP GNB4 GNL3L GRK3 GTF2I HBA1 HBA2 HBB HBD HBQ1 HCK HCLS1 HEATR1 HEATR5B HERPUD2 HPSE HSH2D HYCC2 IFI16 IFI30 IFNAR1 IFNAR2 IGLL5 IKZF3 IL12RB1 IL17RA IL1RAP INPP5B IRAK3 ITGAX KAT8 KCNE3 KDM5A KHDRBS3 KIAA0930 KLRD1 LAMTOR4 LAT2 LILRA6 LIME1 LIMK2 LINGO3 LNPK LRRC32 LRRFIP2 LRRK2 LYL1 LYST MAGT1 MAP1LC3B2 MAPK13 MAPK9 MAVS MBOAT7 MCTS2 MDM2 MDM4 MED13L MEFV METTL9 MGAM MIER1 MINDY1 MINK1 MMP25 MOB3A MOV10 MPPE1 MS4A6A MTIF3 MVP MYL12B MYO18A NACA2 NCF2 NCOA4 NCSTN NDUFA11 NEIL1 NFAM1 NIBAN1 NLRC5 NLRP12 NMT1 NPLOC4 NTNG2 NUP62CL OAS3 OGA ORAI2 OSCAR PAICS PAK1 PCED1B PDCD11 PDS5A PDXDC1 PFKP PGS1 PIEZO1 PIK3IP1 PILRA PLEKHA2 PLEKHJ1 PLIN5 PRAM1 PRKCB PRKCSH PRKD3 PRRC2B PSMB2 PSMC2 PSME3IP1 PUM2 PYGL R3HDM4 RAB11FIP4 RALY RASGRP4 RASSF1 RBM39 RBM5 RHEB RIGI RINL RIPOR2 RNASET2 RNF125 RNF149 RNF166 RNF216 RPH3A RPL13 RPL7L1 SDF4 SDSL SEL1L SELL SERF2 SH3BP1 SH3BP2 SHISA5 SIGLEC9 SIK3 SLC11A1 SLC12A6 SLC12A9 SLC35E2B SMCHD1 SNAP23 SNRPD3 SNX6 SOD2 SPN SRPRA SRSF2 SSR3 STAT3 STEAP4 SULT6B1 SUN2 SURF4 SYTL1 TAF8 TALDO1 TANGO2 TEKTIP1 TENT2 TEP1 TFE3 TGOLN2 TIPE1 TLDC2 TMC6 TMEM121B TMEM154 TMPO TMT1A TOR1B TP53I11 TRIM38 TUBD1 TYROBP UBA7 UBE2Q1 ULK1 UPP1 USP20 USP4 VHL VSIR WTAP XIAP XPC YJU2B ZBTB24 ZBTB42 ZNF280B ZNF397 ZNF587 ZNF641 ZNF776 ZNF83
Column: 42003_2018_271_MOESM2_ESM.xlsx-Figure_5b-Unnamed_5
Caption: RNA-Seq and eCLIP-Seq datasets in HepG2 and K562 cells with release dates between October 20**1**  Supplementary Data 1

Genes (242): ACOX1 ADAM19 ADAM8 ADGRG3 AHNAK AHR ALG2 ANAPC16 ANPEP AOAH AP5B1 APAF1 APOBEC3A APOBEC3C APOBEC3D APOL1 APOL6 ARF3 ARHGAP19 ARPC2 ARSD ASGR2 BCLAF3 BIN2 BTBD2 C1RL CAPZA2 CASP8 CCDC88C CCDC97 CD300A CD46 CD93 CDH23 CDS2 CEACAM1 CENATAC CFLAR CHMP3 CNN2 CSAD CSF3R CTSB CTSS DCAF16 DDX17 DDX60 DEF6 DENND10 DENND3 DPEP2 ECHDC2 EHD1 EIF2AK2 ELF1 ELL EMC4 EMP3 ERO1A ERV3-1 FAM120AOS FAM204A FCF1 FCGR2B FCGR3B FCGRT FCN2 FKBP8 FLCN FMNL1 FPR1 GATC GATD1 GBP4 GCA GLIPR2 GMFG GMIP GNL3L GRK3 HBA1 HBA2 HBB HBD HBQ1 HCK HCLS1 HERPUD2 HPSE HSH2D IFI16 IFI30 IFNAR1 IL12RB1 IL17RA IL1RAP INPP5B ITGAX KAT8 KDM5A KIAA0930 KLRD1 LAMTOR4 LAT2 LILRA6 LIMK2 LINGO3 LNPK LRRK2 LYL1 LYST MAGT1 MAPK9 MARCHF7 MAVS MBOAT7 MCTS2 MDM2 MDM4 MED13L MEFV METTL9 MFSD12 MGAM MIER1 MINDY1 MINK1 MMP25 MOB3A MOV10 MPPE1 MS4A6A MTIF3 MVP MYL12B MYO18A NACA2 NCF2 NCSTN NEIL1 NFAM1 NIBAN1 NLRP12 NOP14 NPLOC4 NTNG2 OGA ORAI2 OSCAR PAICS PAK1 PDCD11 PFKP PGS1 PIK3IP1 PILRA PLBD2 PLEKHA2 PLEKHJ1 PLIN5 POFUT4 PRAM1 PRKCB PRKCSH PSMB2 PSME3IP1 PUM2 PYGL R3HDM4 RAB11FIP4 RALY RASGRP4 RASSF1 RBM39 RBM5 RIGI RINL RIPOR2 RNASET2 RNF149 RNF166 RNF216 RPH3A RPL13 RPL7L1 RPS9 SAMHD1 SDF4 SEL1L SELL SERF2 SH3BP1 SH3BP2 SHISA5 SIGLEC9 SIK3 SLC11A1 SLC12A6 SLC12A9 SLC35E4 SNAP23 SNRPD3 SPN SRPRA SRSF2 SSR3 STAT3 SURF4 SYTL1 TAF8 TALDO1 TANGO2 TENT2 TEP1 TFE3 TGOLN2 TIPE1 TMEM121B TMEM154 TMPO TMT1A TOR1B TP53I11 TYROBP UBA7 UBE2Q1 ULK1 UPP1 USP20 USP4 VHL XIAP XPC YJU2B ZBTB24 ZBTB42 ZNF397 ZNF48 ZNF587 ZNF641 ZNF776 ZNF83
Column: 42003_2018_271_MOESM2_ESM.xlsx-Figure_5b-Unnamed_8
Caption: RNA-Seq and eCLIP-Seq datasets in HepG2 and K562 cells with release dates between October 20**1**  Supplementary Data 1

Genes (632): AARS1 ABO ACSM3 ADAM10 ADNP2 AFDN AFMID AGO3 AHRR AKAP9 AKIRIN1 ALG8 ALG9 ANAPC16 ANAPC5 ANKHD1 ANKLE2 ANKRD11 ANKRD17 ANKRD36 ANXA1 APOBEC3C APOOL ARHGEF12 ARID1A ARIH1 ARIH2 ARL15 ARL5A ARMC10 ARPC2 ASAP1 ATF2 ATF7IP2 ATL2 ATM ATP1B3 ATP2A2 ATP5F1A AUH AVL9 BAZ1B BIRC6 BKGD BLM BMP2K BPNT1 BRI3BP BRIP1 BRWD1 BUB1 C6orf62 C9orf85 CA8 CAB39 CALM2 CALR CALU CARD8 CASP10 CASP8AP2 CBR4 CBS CBX3 CCDC124 CCDC125 CCDC66 CCDC88A CCDC91 CCNT2 CCT6A CCT8 CD164 CD46 CDC45 CDK13 CDKAL1 CDYL CEBPZOS CENPK CENPL CENPP CEP170 CEP295 CERT1 CHKA CHST11 CHTOP CIBAR1 CISD2 CLASP1 CLASP2 CLN8 CLNS1A COA4 COL23A1 COMT COPB2 COQ4 CORO1C COX18 CPEB4 CPED1 CPNE7 CPSF6 CPT1A CSAD CSNK1A1 CSPP1 CTBP2 CTSB CTSS CUL5 CYB5D2 CYCS DBF4 DBT DCAF16 DCAF6 DCLRE1C DCP2 DDHD2 DDIT4 DDX1 DDX46 DFFA DHX15 DIPK1A DMTF1 DNAJC6 DNM2 DNMT1 DPM1 DPY19L4 DYRK1A ECHDC1 EEF1E1 EIF2AK2 EIF2S3 ELAC2 ELOVL5 EMSY ENSA EP400 EPB41 EPB41L2 EPS15 ERV3-1 ESYT2 EXOSC2 FAM20B FANCA FANCI FANCL FASTKD1 FCHO1 FLNB FMNL2 FNIP1 FNTA FOXJ3 FUBP1 GALC GAPVD1 GARS1 GART GAS2 GATC GATD1 GCFC2 GCLM GCN1 GFM2 GFPT1 GIGYF2 GINS1 GLIPR1 GLO1 GLS GMPR GNB4 GNE GNL3 GNL3L GNPTAB GOLGA2 GOLGA4 GON4L GPBP1 GPBP1L1 GPCPD1 GPR107 GSE1 GSPT1 GSR GTF2H3 GTPBP10 GVQW3 H2AZ2 H2BC11 HACE1 HAPSTR1 HBS1L HCAR1 HDHD2 HDIP1 HDLBP HECTD4 HELLS HERPUD2 HINT1 HIRA HLTF HNRNPC HNRNPLL HOOK3 HP1BP3 HSF1 HSPA4L HSPA9 ICMT IFT25 IGF2BP2 IMMP2L INIP INPP5B INTS11 INTS13 INTS4 INVS IREB2 JARID2 KHDRBS1 KIAA1586 KICS2 KIF2A KLC1 KLHL6 KMT2E KMT5A KNL1 KNTC1 LARP4 LARS1 LMBR1 LONP1 LONP2 LONRF3 LRP5 LSM11 LSM14A LSM7 LUC7L LUC7L2 LUC7L3 LYRM7 MACO1 MAD2L1 MAGT1 MAML2 MAN1A1 MAP4K3 MAPK1 MARCHF6 MARK3 MATN2 MATR3 MAVS MCM3AP MCUR1 MDM2 MDM4 MDN1 MED13L MED15 MED17 MED18 MED21 MED28 METAP1 METTL16 METTL2B METTL8 MFN1 MILR1 MKLN1 MKRN3 MLH1 MLLT10 MND1 MON2 MORN3 MPST MRPL30 MRTO4 MSH5 MTBP MTHFR MTIF2 MTO1 MTPAP MXRA7 MYSM1 N4BP2L1 N4BP2L2 NACA NARF NARS2 NASP NBAS NCAPG2 NDUFAF2 NDUFV3 NEMP1 NFAT5 NFATC2IP NIPBL NOCT NOL9 NOP58 NPIPB4 NPLOC4 NPM1 NR6A1 NSD3 NUDT4 NUF2 NUP133 NUP153 NUP155 NUP214 NUP43 NUTM2G OGA OLA1 OR51B5 ORC2 ORC3 OSBPL8 P4HA1 P4HB PABPC1 PAN3 PANK2 PANK3 PAPOLA PARPBP PDE4DIP PDE8A PDIA6 PDK1 PEX13 PEX26 PFDN5 PGK1 PGPEP1 PICALM PIGH PIGX PIP4K2A PIP5K1A PIP5K1C PKN2 PLA2G12A PLCXD1 PMS2 PNISR PNPT1 POLH POLK POLR2E POLR3D PPHLN1 PPME1 PPP3CA PPP6R3 PREPL PRKAR2A PRKCB PRKCSH PRKRA PRPF40A PRPSAP1 PRR11 PRRC2C PSMC6 PSMD12 PSME4 PSPC1 PTGES3 PUM1 PUM2 QTMAN RAB11FIP1 RAB1A RAB2B RAB3GAP1 RABEP1 RABGEF1 RABL6 RAD1 RAD54L RALY RANBP9 RAP1B RARS1 RARS2 RASA1 RB1CC1 RBBP4 RBM15 RBM26 RBM39 RBSN RCOR1 RDX RFWD3 RHOBTB3 RIF1 RINL RIPOR3 RLF RMND1 RNF114 RNF121 RNF24 RNGTT RPL37A RPL5 RPS10 RPS25 RPS29 RPS3A RPSA RRP36 RSF1 RSL1D1 RSRC2 RTN4 RUNX1 SARS1 SASS6 SBNO1 SCAF8 SCAI SDE2 SDHAF3 SDHAF4 SEC31A SEC63 SEMA4C SEPTIN2 SETD5 SFT2D2 SFXN1 SHPK SIRAL2 SLC11A2 SLC16A4 SLC20A1 SLC20A2 SLC25A3 SLC26A2 SLC30A5 SLC35F5 SLC60A2 SLC66A1 SLC71A2 SMARCC1 SMC4 SMC6 SMPD4 SMYD3 SMYD4 SNAP23 SND1 SNRPD3 SNRPG SNX14 SNX3 SNX5 SOS1 SPAG9 SPC24 SPG7 SPN SPTLC1 SREBF1 SREBF2 SRP54 SRP72 SRP9 SRPK1 SRRM1 SSBP1 SSR3 STAM STRN3 STT3A STX2 SUMF2 SUN1 SYAP1 SYNJ2BP-COX16 TAF13 TAF1D TAF8 TAF9B TARDBP TARS1 TASOR2 TBC1D23 TBL1XR1 TBPL1 TCEA1 TCERG1 TEAD1 TFAP2E TFB1M TFRC TGS1 THAP12 TIMM50 TIMMDC1 TIPE1 TM9SF2 TMEM131 TMEM135 TMEM165 TMEM168 TMEM245 TMEM41B TMEM50B TMEM91 TMPO TNPO1 TNRC6A TOMM40 TPP2 TRAF6 TRAP1 TRIM33 TRIP12 TSC22D2 TTC19 TTC4 TTC9C TTF2 TUSC3 TUT4 TVP23C TXNDC15 U2SURP UBA2 UBA6 UBE2K UBE2N UBE3C UBR4 UBR5 UBXN2A UBXN7 UFD1 UGGT1 UGGT2 USP10 USP15 USP16 USP22 USP24 USP34 USP48 VHL VPS29 VPS35L VPS41 VTI1A WAC WDR12 WDR33 WDSUB1 WRN WSB1 WWP1 XIAP XPNPEP3 XPO1 XPO5 XYLB YEATS2 YIPF4 YTHDC1 ZC3H14 ZC3HAV1 ZCCHC7 ZCCHC9 ZDHHC14 ZFC3H1 ZFR ZNF100 ZNF101 ZNF124 ZNF267 ZNF283 ZNF292 ZNF320 ZNF394 ZNF426 ZNF429 ZNF431 ZNF514 ZNF530 ZNF567 ZNF587 ZNF609 ZNF621 ZNF638 ZNF655 ZNF680 ZNF708 ZNF714 ZNF724 ZNF736 ZNF789 ZNF808 ZNF814 ZNF850 ZNF90 ZNF98 ZSWIM1 ZYG11B ZZZ3
Column: 42003_2018_271_MOESM2_ESM.xlsx-Figure_5e-Unnamed_0
Caption: RNA-Seq and eCLIP-Seq datasets in HepG2 and K562 cells with release dates between October 20**1**  Supplementary Data 1

Genes (632): AARS1 ABO ACSM3 ADAM10 ADNP2 AFDN AFMID AGO3 AHRR AKAP9 AKIRIN1 ALG8 ALG9 ANAPC16 ANAPC5 ANKHD1 ANKLE2 ANKRD11 ANKRD17 ANKRD36 ANXA1 APOBEC3C APOOL ARHGAP11B ARHGEF12 ARID1A ARIH1 ARIH2 ARL15 ARL5A ARMC10 ARPC2 ASAP1 ATF2 ATF7IP2 ATL2 ATM ATP1B3 ATP2A2 ATP5F1A AUH AVL9 BAZ1B BIRC6 BKGD BLM BMP2K BPNT1 BRI3BP BRIP1 BRWD1 BUB1 C6orf62 C9orf85 CA8 CAB39 CALM2 CALR CALU CARD8 CASP10 CASP8AP2 CBR4 CBS CBX3 CCDC124 CCDC125 CCDC66 CCDC88A CCDC91 CCNT2 CCT6A CCT8 CD164 CD46 CDC45 CDK13 CDKAL1 CDYL CEBPZOS CENPK CENPL CENPP CEP170 CEP295 CERT1 CHKA CHST11 CHTOP CIBAR1 CISD2 CLASP1 CLASP2 CLN8 CLNS1A COA4 COL23A1 COMT COPB2 COQ4 CORO1C COX18 CPEB4 CPED1 CPNE7 CPSF6 CPT1A CSAD CSNK1A1 CSPP1 CTBP2 CTSB CTSS CUL5 CYB5D2 CYCS DBF4 DBT DCAF16 DCAF6 DCLRE1C DCP2 DDHD2 DDIT4 DDX1 DDX46 DFFA DHX15 DIPK1A DMTF1 DNAJC6 DNM2 DNMT1 DPM1 DPY19L4 DYRK1A ECHDC1 EEF1E1 EIF2AK2 EIF2S3 ELAC2 ELOVL5 EMSY ENSA EP400 EPB41 EPB41L2 EPS15 ERV3-1 ESYT2 EXOSC2 FAM20B FANCA FANCI FANCL FASTKD1 FCHO1 FLNB FMC1-LUC7L2 FMNL2 FNIP1 FNTA FOXJ3 FUBP1 GALC GAPVD1 GART GAS2 GATC GATD1 GCFC2 GCLM GCN1 GFM2 GFPT1 GIGYF2 GINS1 GLIPR1 GLO1 GLS GMPR GNB4 GNE GNL3 GNL3L GNPTAB GOLGA2 GOLGA4 GON4L GPBP1 GPBP1L1 GPCPD1 GPR107 GSE1 GSPT1 GSR GTF2H3 GTPBP10 H2AZ2 H2BC11 HACE1 HAPSTR1 HBS1L HCAR1 HDHD2 HDIP1 HDLBP HECTD4 HELLS HERPUD2 HINT1 HIRA HLTF HNRNPC HNRNPLL HNRNPU HOOK3 HP1BP3 HSF1 HSPA4L HSPA9 ICMT IFT25 IGF2BP2 IMMP2L INIP INPP5B INTS11 INTS13 INTS4 INVS IREB2 JARID2 KHDRBS1 KIAA1586 KICS2 KIF2A KLC1 KLHL6 KMT2E KMT5A KNL1 KNTC1 LARP4 LARS1 LMBR1 LONP1 LONP2 LONRF3 LRP5 LSM11 LSM14A LSM7 LUC7L LUC7L3 LYRM7 MACO1 MAD2L1 MAGT1 MAML2 MAN1A1 MAP4K3 MAPK1 MARK3 MATN2 MATR3 MAVS MCM3AP MCUR1 MDM2 MDM4 MDN1 MED13L MED15 MED17 MED18 MED21 MED28 METAP1 METTL16 METTL2B METTL8 MFN1 MILR1 MKLN1 MKRN3 MLH1 MLLT10 MND1 MON2 MORN3 MPST MRPL30 MRTO4 MSH5 MTBP MTHFR MTIF2 MTO1 MTPAP MXRA7 MYSM1 N4BP2L1 N4BP2L2 NACA NARF NARS2 NASP NBAS NCAPG2 NDUFAF2 NDUFV3 NEMP1 NFAT5 NFATC2IP NIPBL NOCT NOL9 NOP58 NPIPB4 NPLOC4 NPM1 NR6A1 NSD3 NUDT4 NUF2 NUP133 NUP153 NUP155 NUP214 NUP43 NUTM2G OGA OLA1 ORC2 ORC3 OSBPL8 P4HA1 P4HB PABPC1 PAN3 PANK2 PANK3 PAPOLA PARPBP PDE4DIP PDE8A PDIA6 PDK1 PEX13 PEX26 PFDN5 PGK1 PGPEP1 PICALM PIGH PIGX PIP4K2A PIP5K1A PIP5K1C PKN2 PLA2G12A PLCXD1 PMS2 PNISR PNPT1 POLH POLK POLR2E POLR3D POM121C PPHLN1 PPME1 PPP3CA PPP6R3 PREPL PRKAR2A PRKCB PRKCSH PRKRA PRPF40A PRPSAP1 PRR11 PRRC2C PSMC6 PSMD12 PSME4 PSPC1 PTGES3 PUM1 PUM2 QTMAN RAB11FIP1 RAB1A RAB2B RAB3GAP1 RABEP1 RABGEF1 RABL6 RAD1 RAD54L RALY RANBP9 RAP1B RARS1 RARS2 RASA1 RB1CC1 RBBP4 RBM15 RBM26 RBM39 RBSN RCOR1 RDX RFWD3 RHOBTB3 RIF1 RINL RIPOR3 RLF RMND1 RNF114 RNF115 RNF121 RNF24 RNGTT RPL37A RPL5 RPS10 RPS25 RPS29 RPS3A RPSA RRP36 RSF1 RSL1D1 RSRC2 RTN4 RUNX1 SASS6 SBNO1 SCAF8 SCAI SDE2 SDHAF3 SDHAF4 SEC31A SEC63 SEMA4C SETD5 SFT2D2 SFXN1 SHPK SIRAL2 SLC11A2 SLC16A4 SLC20A1 SLC20A2 SLC25A3 SLC26A2 SLC30A5 SLC35F5 SLC60A2 SLC66A1 SLC71A2 SMARCC1 SMC4 SMC6 SMPD4 SMYD3 SMYD4 SNAP23 SND1 SNRPD3 SNRPG SNX14 SNX3 SNX5 SOS1 SPAG9 SPC24 SPG7 SPN SPTLC1 SREBF1 SREBF2 SRP54 SRP72 SRP9 SRPK1 SRRM1 SSBP1 SSR3 STAM STRN3 STT3A STX2 SUMF2 SUN1 SYAP1 SYNJ2BP-COX16 TADA2A TAF13 TAF1D TAF8 TAF9B TARDBP TARS1 TASOR2 TBC1D23 TBL1XR1 TBPL1 TCEA1 TCERG1 TEAD1 TFAP2E TFB1M TFRC TGS1 THAP12 TIMM50 TIMMDC1 TIPE1 TM9SF2 TMEM131 TMEM135 TMEM165 TMEM168 TMEM245 TMEM41B TMEM50B TMEM91 TMPO TNPO1 TNRC6A TOMM40 TPP2 TRAF6 TRAP1 TRIM33 TRIP12 TSC22D2 TTC19 TTC4 TTC9C TTF2 TUSC3 TUT4 TVP23C TXNDC15 U2SURP UBA2 UBA6 UBE2K UBE2N UBE3C UBR4 UBR5 UBXN2A UBXN7 UFD1 UGGT1 UGGT2 USP10 USP15 USP16 USP22 USP24 USP34 USP48 VHL VPS29 VPS35L VPS41 VTI1A WAC WDR12 WDR33 WDSUB1 WRN WSB1 WWP1 XIAP XPNPEP3 XPO1 XPO5 XYLB YEATS2 YIPF4 YTHDC1 ZC3H14 ZC3HAV1 ZCCHC7 ZCCHC9 ZDHHC14 ZFC3H1 ZFR ZNF100 ZNF101 ZNF124 ZNF267 ZNF283 ZNF292 ZNF320 ZNF394 ZNF426 ZNF429 ZNF431 ZNF514 ZNF530 ZNF567 ZNF587 ZNF609 ZNF621 ZNF626 ZNF638 ZNF655 ZNF680 ZNF708 ZNF714 ZNF724 ZNF736 ZNF789 ZNF808 ZNF814 ZNF850 ZNF90 ZNF98 ZSWIM1 ZYG11B ZZZ3
Column: 42003_2018_271_MOESM2_ESM.xlsx-Figure_5e-Unnamed_9
Caption: RNA-Seq and eCLIP-Seq datasets in HepG2 and K562 cells with release dates between October 20**1**  Supplementary Data 1

Genes (35): ADAR AKAP1 DDX19B DDX47 DDX6 EIF2S1 EIF3D EIF3G EIF4B FUBP3 FXR1 G3BP1 HNRNPC HSPD1 IGF2BP1 IGF2BP2 ILF2 MAGOH MATR3 PABPC1 PCBP1 PTBP1 PUS1 RBM15 RO60 SAFB2 SMNDC1 SRSF1 SRSF5 TARDBP U2AF2 UBE2L3 UCHL5 UTP18 XRCC6
Column: 42003_2018_271_MOESM2_ESM.xlsx-Figure_6a-RPKM-KD; 42003_2018_271_MOESM2_ESM.xlsx-Figure_6b-agreement_scores_between_DE_sites_in_RBP-KD_sample_from_different_cell_lines
Caption: RNA-Seq and eCLIP-Seq datasets in HepG2 and K562 cells with release dates between October 20**1**  Supplementary Data 1

Paper: PMC6331435
